Paper: PMC9235356
Source: Rummagene, which extracts columns of genes from supplementary tables. Genes are given as human symbols even where the study used another organism, and not in the table's order.

Column: DataSheet_1.docx-3-Relative_location
Caption: previously reported (41, 42). Sequences of primers used as 4C viewpoints are listed in **Supplementary Table 1**  Click here for additional data file
Genes (5): CR1, CR1L, CD46, PFKFB2, CD55

Column: DataSheet_1.docx-4-Unnamed_1
Caption: previously reported (41, 42). Sequences of primers used as 4C viewpoints are listed in **Supplementary Table 1**  Click here for additional data file
Genes (10): CR1, C1orf116, CD46, CD55, C4BPA, CR2, PFKFB2, FCAMR, PIGR, CR1L
